Paper: PMC8183522
Gene lists read by software from the paper's tables and supplementary files (Rummagene). Names were converted to human gene symbols, whatever the organism studied; row order is not kept.

Column: TEMI_A_1912644_SM6437.docx-0-Genotype
Caption: Table_S1.docx  Click here for additional data file
Genes (6): BAG6, C6orf47, CLIC1, GPANK1, MSH5, PRB3
